Source: Rummagene, which extracts columns of genes from supplementary tables. Genes are given as human symbols even where the study used another organism, and not in the table's order.

Genes (8): CYP1A1, GSTM1, GSTM3, GSTP1, GSTT1, MTHFR, OGG1, XRCC1
Column: AN20758251-07-058.nxml--Latin_name
Caption: exhibit association with some oncological diseases [26, 27]. The involved loci are described in **Table 1**  Studied genes and polymorphismsCYP1A1rs1048943GSTM1GSTT1GSTM3GSTP1XRCC1ERCC2 (XPD)rs1799793OGG1nNOS (NOS1)MTHFR

Paper: PMC3347583
